Source: Rummagene, which extracts columns of genes from supplementary tables. Genes are given as human symbols even where the study used another organism, and not in the table's order.

Genes (38): A1CF, AKT1, ARHGAP5, BAZ1A, BCL10, CHD2, DNMT3A, FBXW7, FEN1, FUBP1, GMPS, HIF1A, HSP90AA1, IL2, LMNA, MECOM, MEN1, MYCN, NCOA1, NFKB2, NIN, NOTCH2, NRAS, NT5C2, NTRK1, PIK3CA, PRCC, PTEN, RAP1GDS1, RBM15, SDHAF2, SUFU, TBL1XR1, TCF7L2, TENT5C, TLX1, TRIM33, VTI1A
Column: HEP4-3-423-s009.docx-0-H_gene
Caption: correspond to regions with oncogenic potential altered in human CCA patient samples (Supporting Table **S1**)  Click here for additional data file

Paper: PMC6396372
